Paper: PMC9330063
Gene lists read by software from the paper's tables and supplementary files (Rummagene). Names were converted to human gene symbols, whatever the organism studied; row order is not kept.

Column: Table_1.docx-0-Gene_Symbol
Caption: from FerrDb (http://www.zhounan.org/ferrdb/ ) and KEGG (https://www.kegg.jp/). 259 ferroptosis protein-coding genes were detailed in **Supplementary Table S1**  Click here for additional data file
Genes (242): ATF3, BID, ZFP36, PRKAA1, MAPK9, ARRDC3, TFAP2C, GPT2, FTMT, ACSL3, IL33, SLC7A5, CBS, ATF4, TXNRD1, ELAVL1, LPIN1, ZFP69B, RB1, EPAS1, ACSL4, HBA1, SLC3A2, HRAS, YWHAE, TP63, IDH1, SNX4, JDP2, TP53, GLS2, DUSP1, TRIB3, HSPB1, CS, CAV1, BECN1, SOCS1, KEAP1, LAMP2, PRDX1, ATP6V1G2, ASNS, ABCC1, PROM2, TSC22D3, HAVCR1, PHKG2, ZNF419, PSAT1, SLC1A4, ATG4D, PIK3CA, ALOX15B, IFNG, HIC1, AKR1C3, EIF2S1, AKR1C1, HERPUD1, NOX3, TFR2, PRDX6, ACSF2, CISD2, MAP3K5, NOX1, HNF4A, ENPP2, PGD, SLC7A11, MTOR, WIPI1, TXNIP, PEBP1, HSD17B11, OTUB1, ALB, ALOX15, AIFM2, SLC1A5, NRAS, SCD, TMBIM4, PTGS2, NFE2L2, CDKN1A, TF, RELA, ACVR1B, DUOX2, CHMP6, SRC, SETD1B, CYBB, FH, IREB2, HMOX1, EGLN2, SQSTM1, LONP1, MAP1LC3A, IL6, ANGPTL7, DRD5, CDO1, SLC2A14, NCOA4, NCF2, ATG13, HELLS, MAPK14, GPX4, AGPAT3, CD44, DDIT3, DUOX1, ANO6, XBP1, SLC2A3, ATG5, STMN1, SCP2, TNFAIP3, GPX2, ALOX5, JUN, KRAS, VEGFA, FTHL17, PRKAA2, SLC2A1, LURAP1L, ATP5MC3, GCLC, SESN2, DRD4, EIF2AK4, CDKN2A, ALOX12B, ISCU, RRM2, BMAL1, HIF1A, PANX1, FTH1, SLC2A8, BAP1, LPCAT3, ATG7, VLDLR, AKR1C2, G6PD, HSF1, STEAP3, MAFG, TAFAZZIN, PCK2, PLIN4, SLC2A6, FANCD2, ULK1, CEBPG, TFRC, TGFBR1, ATM, TUBE1, SLC40A1, VDAC2, NOX4, MAPK1, MAPK8, BNIP3, NOS2, ATG16L1, FLT3, CA9, GDF15, CISD1, YY1AP1, UBC, ACO1, NQO1, STAT3, FTL, NF2, PML, AURKA, ZEB1, HMGB1, MIOX, GABARAPL1, SLC38A1, BACH1, MUC1, SIRT1, CAPG, FADS2, CXCL2, GABPB1, HILPDA, SLC2A12, CHAC1, SELENOS, NFS1, SP1, RPL8, RGS4, HAMP, OXSR1, CARS1, TLR4, FBXW7, MT3, DNAJB6, SAT1, ATG3, EMC2, RIPK1, EGFR, WIPI2, BRD4, HSPA5, SRXN1, ALOX12, MT1G, CHMP5, DPP4, ALOXE3, GOT1, MAPK3, DDIT4, MYB, GABARAPL2, MTDH, NGB, PLIN2, ULK2, KLHL24, GCH1, NOX5, NNMT
